Paper: PMC7452411
Gene lists read by software from the paper's tables and supplementary files (Rummagene). Names were converted to human gene symbols, whatever the organism studied; row order is not kept.

Column: mmc1.doc-4-HUB_GENE
Caption: Multimedia component 1
Genes (29): AR ATM BPTF CDC27 COL4A1 CTBP2 DLG4 EFTUD2 EGF EGR1 EIF4E EP300 EPRS1 EZH2 FN1 FOXO3 GATA2 ICAM1 ITGB4 MTOR POLR2E POLR2G RELA RPL18 RUNX1 SDC1 SMAD4 VDAC1 WDTC1
